Source: Rummagene, which extracts columns of genes from supplementary tables. Genes are given as human symbols even where the study used another organism, and not in the table's order.

Genes (1081): ARSI, EPS8L1, TNFRSF17, KEL, CKM, ERBB4, MYEOV, GPRC5A, TLR10, TMEM61, AGR2, NTNG1, PLXNB3, CHIT1, MAPK15, RASSF10, SPANXB1, SLC4A11, CFTR, NRK, SLITRK1, SNAP91, CLEC2L, KRT5, BMPR1B, FCAR, ESRP1, SCN3B, PRTN3, PKNOX2, ADORA1, ACP3, KLK6, TFF2, PLEKHH2, KIAA1549L, PPP1R14C, KRT4, COL11A2, AQP10, SPTA1, PKP3, RHAG, MEI1, KRTAP4-1, TESC, EPCAM, ERFL, CD1A, PNLIPRP2, DDR1, POU2AF1, TGFB2, ALKAL1, IL13RA2, GRIP1, KRT6A, FCGR3B, CD3G, SACK1B, CAPNS2, CLEC6A, HPSE2, UGT8, TREM1, GRM3, ARHGEF38, NUDT11, CASP5, PAK5, CCL2, GJA3, GATA3, DMBT1, LHX8, CTXN2, AVPR1B, SPRR2A, MCIDAS, ZBED2, ARHGAP8, BOLL, SERPINB7, FCRL2, SPATS1, KCNK10, SMIM32, IL11, DSC3, SGCZ, NMU, PGLYRP3, WNK2, GAPT, PROM2, EGLN3, DLX6, MMP7, FAM90A1, UNC13D, KLK5, PGC, MAL, VANGL2, KCNV1, B4GALNT4, AICDA, TNC, FAM227A, CIMIP2C, STRA6, PRSS1, UNC13A, EYA1, ERVV-2, KCNJ16, CPNE4, IFNG, TMSB15B, KLRC4, GRID2IP, CLEC4D, FOXJ1, NPTX2, FDCSP, SLC44A4, NKX2-8, SYNGR3, LRRC38, DZIP1, DEFA6, CDH3, PRAC2, NLGN1, CHODL, ADGRB1, PAX3, COL28A1, MYADML2, HS3ST4, PKHD1, KRT17, HS6ST3, KRTAP1-1, CALN1, SIGLEC10, SFRP5, RAB25, CDH17, ZNF888, SNAP25, SPINK13, UCHL1, MNX1, JSRP1, HHIP, CD1B, PRSS2, STMN2, CRISP3, CALHM1, OLR1, C12orf75, GALNT3, TMPRSS4, TNFRSF13B, ZNF488, POU3F4, FGF5, NEFL, TMPRSS15, PROM1, RBM46, CCDC136, CCSER1, NBPF4, XAGE2, FREM1, PCDHB6, MUC2, TMEM51, POPDC3, RNF150, KRT16, TACR3, CALHM3, PIP, RPL10L, SBSN, P2RY10, LYPD6, CHGB, ZG16B, OR11H7, SFTA2, SP8, NLRP5, COL10A1, ADARB2, UTF1, RNF223, ST6GAL2, CHRNA7, CSAG1, CCDC160, P2RY12, SOX2, CLDN6, OLFM4, UBASH3B, RGS4, SHISA9, IGLL5, PI3, HS3ST6, FZD2, CCNJL, XKR4, VGLL1, NBPF6, SIRPG, GIPR, CDH12, RNF17, AGR3, PITX1, HOXB9, NRXN1, SLFN13, CD27, DISP3, CADM3, SMIM43, SEMA3C, HOXC11, ZNF280A, HAND2, TGM5, CRABP2, GRK1, EPHB3, SIX2, IZUMO1R, FGF4, GPR174, CXCL6, PTHLH, SATL1, KCTD8, GDF2, KCNJ13, SCIN, NXNL2, BICC1, CHGA, MUC5AC, SEL1L3, CLEC17A, DUOXA2, OR13A1, VTCN1, MGAT4C, ALDH3B2, RASAL1, HOXD11, SAMD11, NUDT10, SLIT1, SPINT1, DNAAF4, GPRC6A, ISL1, FOLR1, MUC1, ALOX5, FMN2, CADPS, CDC20B, SACK1E, CHRM1, ERVV-1, ACOD1, PCSK2, RASSF9, SLITRK4, CYP26B1, GCNT3, CRTAM, KRT15, FAXC, CHRNA3, CXCL1, KLK11, PPP2R2C, SYT13, COLGALT2, BLACAT1, SLC30A8, KLF5, FER1L6, DCAF12L1, ADAM18, TEX11, LIF, STK33, WIF1, PAGE5, MAGEE2, MARCO, KLC3, LMX1B, EPHA7, SEMA6A, ANKRD1, ELOVL7, TMPRSS7, TUBAL3, PLEKHD1, CR1L, SLC28A3, KRT14, STK32A, HAS1, PLPP4, SCN1A, GBP5, PPP1R3A, KCND2, PDCD1, SMIM22, IL26, ULBP1, CCK, CLEC1B, VCX3A, ARNT2, KRT19, CYP24A1, PTGS2, PLAC8, NTRK2, CELA3A, KRT80, OXTR, FPR1, NRG3, SRPX, RBPJL, MXRA5, STAB2, CACNG6, SEPTIN14, ALOXE3, IL17F, AARD, SERPINB3, INHA, DCDC2, CTLA4, SPAG6, MMP12, MS4A1, CT55, BPIFB1, LGALS9B, SLC9A4, TMPRSS11E, CPA1, UGT1A8, MCEMP1, BMP3, AMTN, TUBB3, MMP3, LRRN1, ADGRF4, CD8A, BTNL8, IGSF11, NELL1, DSCAML1, NRSN1, CTRB1, FCRL3, PI16, PDPN, LYPD6B, FCRL5, PRAME, HOXB13, STAC2, ACTC1, GLIS3, TMEM200C, SLC35F3, VCX3B, SLC12A3, RNF182, TH, KRT75, PDGFD, LAMP5, ZBP1, HBE1, PCDHGC4, CHRM2, EPHB6, ZP1, CDH10, LEMD1, KRTAP2-3, HSPB3, GPR31, HUNK, MSLN, TNNT1, KRT13, CFAP251, LY6K, EN2, TLR8, WNT9A, GAS7, RBBP8NL, CIMAP3, ZNF880, UCN3, UNC13C, ADGRB2, QSOX1, CST2, ATP12A, PRKG2, PITPNM3, PASD1, TTC24, CALB1, TRPV6, NXPH1, KCNG1, VSTM5, FCRLA, PCDHA3, ACTBL2, EPCIP, FMN1, PKP1, MYH13, ENO2, KCNQ5, IL23R, TACSTD2, ZNF534, GRM1, PAGE2, IGFL2, ASZ1, EPHA6, PLA2G2D, CD79A, TULP1, SCARA5, NKX2-5, BTLA, CASP14, DMRT2, TGFA, POM121L2, CTRB2, ITGB8, RYR2, ENTREP2, SLC4A3, PLEKHG4B, CLDN10, HBQ1, ZNF560, BPIFA1, APLP1, NCCRP1, SYT10, FOXF2, C3orf52, CFAP61, PAGE1, B3GALT2, FAM81B, PSORS1C1, IGL, ITIH5, CCDC74A, ADAMDEC1, SYT4, CTXN1, OR2H2, AIM2, CIBAR2, PLEKHB1, CCDC74B, DLX3, SLC6A19, PLP1, AMPD1, MPP2, FUT9, ANXA3, PRIMA1, RAB36, CSAG2, KRT12, DZIP1L, SLC7A10, GAL3ST1, PLCD3, SLC26A9, GRIA2, TRPA1, MAB21L2, NPTX1, SEMA3E, NHLH2, CXCL3, ADAMTS16, TDRD5, NALCN, MORN5, AJAP1, FIBCD1, CLCNKB, ATP8A2, CA9, TRPV5, PENK, SPEG, CRHR1, LRP8, RCOR2, CTNND2, TRH, HMGA2, PLAAT5, PRSS22, TRIM60, PAX9, COMP, SFRP2, RIMS2, FPR2, SP6, GAD2, KCNH2, ZNF536, LAMA1, FOXG1, CRISP2, NFE2L3, RAB19, GPR84, CRACD, CALB2, TMEM72, POU2AF2, CXCL14, SEC14L6, HHLA2, SPIB, TTYH1, BCL11A, MDFI, IGFL1, CD177, ATP2C2, SLC7A3, GLI2, PLAAT1, SEZ6, TUBB8, NTF4, PKM, NGB, ST6GALNAC1, CD164L2, KRT2, DUXA, DAW1, TCL1A, CARD11, KCNA3, CAV3, TMEM207, C6orf141, VEPH1, SLC1A5, TAGLN3, OVOL2, GTSF1L, JHY, CLEC4C, FLRT2, PRR20G, MFAP2, MS4A15, CALML5, CD207, BPIFB2, CPZ, ATP1A3, CEACAM7, FGFBP1, WFDC10B, GLB1L2, AREG, ARL14, GPRIN2, PPP1R1B, RIPPLY2, ST6GALNAC5, COL11A1, HNRNPCL3, CLCA2, DPEP1, LTB, SLC34A2, KRT40, INSM1, EPN3, FLNC, NKAIN3, TMEM125, BNC1, CDX2, CYS1, LCNL1, ANOS1, SPHK1, KRT83, MS4A8, PMEPA1, KLK7, INSL3, SCTR, DES, KIRREL3, EVC2, POF1B, CCDC8, IL22RA2, C6orf132, RLN2, FOXI3, PIWIL4, MSX2, SPINT2, BMP5, ALX1, PSG8, ITGB6, C1orf87, GABBR1, LINGO2, CHRNA9, KIF3C, CPA4, SLC7A4, MYBPC2, TFF1, SPTSSB, PNMA2, ART3, FAT3, GPR50, FCRL4, SNTG2, MYL3, BHLHE41, ANO9, CALCR, GPR87, C1orf94, IL21R, ZPLD1, TUBA3C, CD19, VIT, BTN1A1, SPRR1A, ITPR3, PRELID3A, DUSP4, LAX1, PPP1R14D, PRSS21, RPRM, TYRP1, FA2H, CST1, NPNT, MUSK, JCHAIN, SLC9A2, MYO3A, POU4F1, FXYD3, SLC52A3, MMP10, MMP13, AQP1, PRDM13, GZMK, NYAP2, RORB, EFNA5, GRHL2, CCL7, CPA5, PSG4, SCRN1, PLPPR3, CLDN18, CTSE, SLC6A15, VWDE, PHACTR3, ANXA8, TMEM59L, TMEM132A, LPAR2, ZNF280B, SOX21, SUSD5, CHRND, PLD4, C2CD4C, MACC1, NPPB, NLRP4, MFSD6L, TRIM29, CHRNB3, GCSAM, CBY2, DUOXA1, COL9A2, BEND4, KLK10, DRP2, CCL1, SCEL, ERN2, NXPH4, BRDT, CD70, DCAF12L2, KLHL30, SPATA12, VWC2, UBE2U, SERPINI2, PTPN13, CR2, HCN4, C14orf180, UCP1, S100A2, MCOLN2, ALX4, PVALEF, RHOXF2B, LRRC14B, HRK, C1orf116, SLC6A6, GAP43, PLA2G4D, TKTL1, CSDC2, CST6, CAPN6, TEX15, TRAT1, MAGEA11, PFKP, CFAP107, UGT1A10, KRT1, PADI2, BEST3, KCNK2, HMX3, MBOAT4, GGTLC1, MBOAT2, DEFA4, TENM3, PLEKHS1, GABRP, PSORS1C2, MGAM2, VAX1, BMP7, WNT7B, FGF10, TFAP2A, HS6ST2, DKK1, RSPO4, TMEM52B, CRCT1, LHFPL5, ATP13A4, ADRA2A, LOC102724971, VWA2, HEPACAM2, UNC5D, NMNAT2, KRT7, ITGA3, MLF1, FHOD3, ADAM28, CBLN2, SACK1F, FOXD1, GRAMD2A, ADORA2B, TMEM132C, AMPH, CLEC5A, KISS1R, CDH6, NPAS3, MMP1, DMBX1, FGF20, TMC4, KLHDC8A, MST1R, UPK1B, OTOP3, GALNT14, CEACAM6, LEFTY2, HOXD1, LBX1, FANK1, EPHA5, ANXA8L1, ADAP1, SERPINB4, PNOC, IL17REL, DSG3, HCN1, FXYD2, LHFPL3, HDGFL1, IL18, BICDL2, FHDC1, S100B, CPA2, FOXN1, SLAMF7, DTHD1, CILP2, MAGEB2, LYPD2, MAGEA8, GABRB3, IGSF5, PPFIA4, ALOX5AP, DPYSL5, PFKFB3, RTL1, RHOV, DMRTB1, DLX5, ERVMER34-1, ADGRF1, SCGB2A2, SLC6A5, CEACAM5, SFRP1, FGF23, GUCA2A, ALKAL2, TSBP1, CFAP221, TCN1, SLITRK6, MZB1, TMEM130, GPR63, PCDHA2, NEFM, LGALS14, ABCA12, CXCL8, FRMD5, FRAS1, FGF1, BPIFA2, TNFAIP6, TKTL2, SLN, CLC, KRT6B, CNTNAP5, HPCAL4, TSPAN19, ZNF860, TBX5, FUT3, ASTL, CDK5R2, IL2RG, TPBG, SMIM23, SSTR5, SIX3, MLLT3, NPHS2, PAGE2B, RBM11, GAST, CDCP1, KCNQ2, XKR5, ERP27, ANKRD18B, PLA2G4F, CXCL5, LY6D, KLK1, EDN3, TCEAL2, LRRC49, LRRIQ1, SPAG17, IL20RA, GLIS1, OBP2A, L1CAM, SLC13A1, P2RY4, OPRK1, FTHL17, ZMAT4, ADAM32, TFAP2B, PCYT1B, SOHLH2, SLC35F2, GGT6, CLDN8, VSIG1, TFPI2, SLC5A1, ARHGAP40, KCNS1, SERPINB5, ENTPD3, HOXB8, TIGIT, GFPT2, RGS13, SUN3, FBN2, RAET1L, TNF, DPP10, B3GALT5, CXCR5, GJB3, LHX1, HCRTR2, GRID2, MUC6, HTR2C, MYOD1, SPDEF, ARMC3, NTS, TRPC7, HNF1B, SDR16C5, HMX2, COL8A2, DUOX2, SLC2A1, MTCL1, TMPRSS13, EN1, EPYC, MYH2, MUCL3, WNT10A, SPRR1B, PRSS16, MINAR1, CETN1, ZNF486, TUBA3E, DLGAP1, PSAPL1, FUT4, NAA11, B3GNT8, ITGB4, EZHIP, CLPS, NCR3LG1, SGPP2, TRIM63, KSR2, IRX2, CLCA4, NKX6-3, GABRA5, DNER, STYK1, KCNH3, KLK13, SORCS1, NLRP2, SEZ6L, ZNF365, PGLYRP4, CIMIP5, SPATA17, GALNT5, PKIA, GPR15, HAPLN1, BPIFB4, IGLL1, CCL26, CLIC6, ELF4, SERPINB2, SYT16, ENTHD1, EVPL, CHST4, A4GNT, SCD5, CHRNA6, TMEM163, NDP, ADGRE3, MAGEA10, CHRNA1, FZD1, LAMC2, GPR55, PCDHB8, RIMKLA, VSTM1, RTP5, LRRC15, ICOS, ATP6V0A4, DMRT1, PLAC1, TEX26, GRIN2A, SULT1C3, FNDC11, MYH7, SPTB, BANK1, GJB4, SYT8, NCEH1, CLSTN2, MUC19, XIRP2, HYAL4, SLC6A14
Column: 41598_2023_34519_MOESM6_ESM.xlsx-Shee2-The_differentially_expressed_genes_between_the_BARX2_high_and_BARX2_low_group_of_LIHC_patients
Caption: in LIHC (FDR < 0.05, P < 0.05, and |cor.| ≥ 0.3, Supplementary Table **S1**)  Supplementary Tables

Genes (839): SERPINB3, CTSE, NPAS3, PRKG2, FAM90A1, PSAPL1, SERPINB2, ISL1, GPR84, ATP1A3, RAB36, ATP13A4, CALN1, CDH17, ATP6V0A4, C1orf94, CCDC74A, ZG16B, SPINT2, GLIS3, FCRL3, CRTAM, SRPX, MACC1, ST6GALNAC1, TRPC7, CACNG6, EPHA5, KLK1, EGLN3, CCL7, RGS13, SLC28A3, P2RY12, CD19, ITGB4, IL21R, PDCD1, HAND2, ALOX5AP, OR13A1, TESC, PROM1, KLHDC8A, GRHL2, GLIS1, PLXNB3, PRSS22, VEPH1, AMPD1, KISS1R, ZNF365, PKHD1, RYR2, TUBB8, RHOV, SEMA3C, CDK5R2, NFE2L3, C6orf132, TNFRSF17, CDH3, CD79A, DZIP1L, HEPACAM2, DMRT1, HNF1B, TMEM163, FGF10, ASTL, GRID2IP, KRT16, SYNGR3, PLEKHH2, EN2, SPRR1A, EPN3, PCDHA2, CEACAM6, AGR2, FMN1, SPHK1, SLC4A11, B3GALT2, WNK2, KCNQ5, CFAP107, SERPINB5, DPP10, ARNT2, UCP1, PLA2G2D, RAB25, HAPLN1, SLC34A2, LINGO2, C2CD4C, COL10A1, NPNT, PKIA, PFKFB3, KRT2, DLGAP1, NPTX2, GIPR, GALNT3, IGSF11, CALB2, MMP1, ANXA8L1, GZMK, ATP12A, LY6D, PPP1R14C, BMPR1B, FBN2, FGFBP1, UBE2U, GTSF1L, PMEPA1, HOXD11, HHLA2, KCNH2, PSORS1C2, GCNT3, ENTPD3, TGFA, KRT17, DNER, PLD4, ZBED2, MYO3A, FCRL2, CAPN6, MFSD6L, GBP5, CASP5, TCN1, NKX2-8, CHRNA6, PSG4, SGPP2, KRT40, FUT4, STRA6, CLDN6, COL9A2, SNAP25, MYL3, DZIP1, KIRREL3, VTCN1, VWA2, LTB, CCDC136, CRISP3, PROM2, CA9, TRIM29, CXCL1, RASSF10, B4GALNT4, TMEM72, KRTAP1-1, SIX2, RLN2, ARL14, LYPD6, CLEC4C, PGLYRP4, SLC7A4, SP8, GPR15, FAT3, SDR16C5, PLAC1, WNT10A, FLNC, CILP2, COL11A1, SNAP91, CRISP2, TRH, FUT3, SLC6A14, C3orf52, TMPRSS13, CDCP1, TFAP2A, VWDE, ADORA1, CST1, TYRP1, SLITRK6, GABBR1, LPAR2, KRT4, CXCL14, LEFTY2, POU4F1, CCNJL, HAS1, RCOR2, HYAL4, TEX15, TNF, MUSK, PLA2G4D, SLN, ENTHD1, FRMD5, INHA, TNC, NPPB, SOX21, ANKRD1, PPP1R1B, ITPR3, GRM3, IL18, TRPV6, FPR2, CST2, HCRTR2, IGSF5, CPA2, GAST, HS6ST3, IL13RA2, EVPL, CCDC160, SACK1B, UGT8, PLEKHB1, EVC2, KLK11, PRSS21, NLRP2, EPYC, FCRLA, HS3ST6, A4GNT, GPR31, FZD1, ACTC1, STK32A, CKM, LRRC49, FA2H, PDGFD, COL11A2, KLK13, KRT80, SUSD5, KRT7, ITGB8, ADAM32, NDP, RHAG, SYT8, SPATS1, KCNQ2, PITPNM3, CRABP2, TREM1, CLEC1B, SFTA2, IL11, KRTAP4-1, SBSN, STAB2, DSG3, NXPH4, DUOXA2, SLC5A1, SLC2A1, LYPD2, ZP1, PRTN3, AVPR1B, TMPRSS4, KCNG1, MYH7, GPR87, CRHR1, CHRM2, POM121L2, ALOXE3, SYT10, CD70, GATA3, TGM5, SCARA5, LGALS9B, MYEOV, C14orf180, EPHA6, BHLHE41, SSTR5, SACK1E, ITGA3, PTHLH, KCNK2, CCDC74B, ADRA2A, SCRN1, SLC4A3, ADARB2, SLC12A3, MAPK15, CPA5, SYT13, LHX1, ADAM28, TFPI2, FZD2, VGLL1, MARCO, SFRP2, ESRP1, CD3G, IL22RA2, HMX3, WNT7B, ELOVL7, UNC13C, IL17REL, CLEC4D, FOXD1, TMEM200C, TTC24, SLC35F2, PSORS1C1, FXYD3, KCNA3, TTYH1, CXCL5, GDF2, DDR1, SPIB, FXYD2, CIMIP5, CNTNAP5, PHACTR3, IGLL1, TMEM59L, CTXN1, HMGA2, ERN2, TUBB3, FGF20, PKNOX2, CDC20B, FOXJ1, TMEM132A, GUCA2A, FHOD3, DEFA4, SPATA12, NRG3, SCD5, SEMA3E, ERP27, GPRC5A, UCHL1, TFF2, MMP10, FOXI3, QSOX1, FANK1, HOXB9, TDRD5, CTNND2, ANO9, ZNF486, PASD1, RNF182, GABRP, CLDN10, AQP10, CLEC17A, SLC35F3, IGFL1, FOXN1, UBASH3B, RGS4, CEACAM5, ART3, AQP1, RNF150, GALNT5, CARD11, CHST4, KLK7, FAM81B, KCNJ13, OVOL2, KRT75, FOXF2, DMBX1, SIRPG, RASSF9, ALDH3B2, GPR174, TGFB2, LRP8, SPATA17, GJB4, EPHA7, KLK6, TNNT1, GAL3ST1, FCGR3B, SYT16, FOLR1, ARHGAP8, GAP43, BICC1, PRSS16, SLC13A1, COMP, PI3, APLP1, GFPT2, PNMA2, NTRK2, KLRC4, ADORA2B, SCN3B, TMEM132C, DUSP4, C12orf75, AMPH, FGF1, KCNV1, KLHL30, PSG8, TSPAN19, AMTN, KCND2, PITX1, ITIH5, CALCR, SLC9A2, NRXN1, SPTB, CCL2, LHX8, EDN3, LGALS14, RBPJL, HUNK, CPA4, P2RY10, EPCIP, HCN4, KRT19, EN1, CTLA4, MSLN, NCCRP1, LRRIQ1, CLSTN2, NUDT10, PRSS1, RAB19, NMU, LHFPL5, SPINK13, SLC9A4, CCK, CYP24A1, GAPT, LCNL1, GALNT14, DSCAML1, NCEH1, CLEC6A, CHRNA3, PRIMA1, UNC13A, CD164L2, NEFL, TLR10, ST6GALNAC5, UTF1, KCNJ16, HPCAL4, PDPN, SEZ6L, CLDN8, NRSN1, PCYT1B, GAD2, SACK1F, PPP2R2C, COL28A1, OLR1, ADAMTS16, CLDN18, CHRNA7, GABRB3, SLAMF7, TMPRSS7, NLGN1, PLAC8, POF1B, FRAS1, INSL3, TMEM61, MMP7, SPDEF, DLX3, ARHGEF38, ULBP1, BCL11A, AGR3, RORB, PLA2G4F, B3GNT8, EPS8L1, DTHD1, DCAF12L1, PPP1R14D, MUC1, KRT6B, TLR8, RIMKLA, TRPV5, TMC4, SLC44A4, RASAL1, AJAP1, POU2AF2, S100B, KCTD8, MLF1, HOXD1, NMNAT2, MCOLN2, CHGB, TBX5, VSTM1, PFKP, ZNF536, INSM1, PKP3, SCEL, CDX2, LMX1B, BTN1A1, SIGLEC10, CXCL6, HHIP, CR1L, FGF5, MUC2, CHRM1, ELF4, SERPINB7, GAS7, MORN5, ACTBL2, LEMD1, ADAP1, ERBB4, CBLN2, TH, GPRIN2, FCAR, SCTR, CXCR5, SLC1A5, EPHB3, IGFL2, STMN2, C1orf116, GGT6, SLC6A6, MEI1, NPTX1, CSDC2, WIF1, ZMAT4, TRIM63, KCNH3, CLCA2, L1CAM, MAL, PCDHB8, ADAM18, ABCA12, UGT1A10, CALB1, SPAG17, STK33, EPCAM, LAX1, ZBP1, PRAME, CPZ, NUDT11, WFDC10B, HMX2, CDH6, MS4A15, MBOAT4, PI16, BMP5, MXRA5, DSC3, VSIG1, NRK, GRIP1, KRT14, GPR63, C6orf141, PLP1, ZNF880, KIF3C, STYK1, DES, AIM2, COL8A2, SFRP5, SPEG, SORCS1, MBOAT2, ZNF488, RAET1L, KRT13, TPBG, SIX3, CLCNKB, VIT, ATP8A2, LHFPL3, FPR1, WNT9A, DUOXA1, DUOX2, BMP7, KEL, OXTR, SEL1L3, GRM1, NXNL2, FREM1, PCDHA3, HOXB8, XAGE2, FGF23, CLIC6, KCNS1, DLX6, MYADML2, TMEM51, BEST3, SCIN, HOXC11, PIP, PAX9, UNC13D, CD177, UPK1B, SEMA6A, FHDC1, TNFRSF13B, HPSE2, MAB21L2, CHIT1, PADI2, CEACAM7, PIWIL4, SLIT1, CST6, CHRNA1, NELL1, PTGS2, ZNF280A, FCRL4, EFNA5, CADM3, GABRA5, SPRR1B, SLITRK4, DMRT2, KLK5, TRAT1, SATL1, TFF1, BTLA, MUC6, SP6, B3GALT5, MFAP2, CALHM3, UCN3, AICDA, PNOC, ADAMDEC1, HOXB13, PCDHGC4, PGLYRP3, TULP1, CD1A, PLEKHG4B, GRIN2A, CR2, ENO2, OR2H2, ANXA8, RTL1, ICOS, CAV3, VAX1, VANGL2, XKR5, ALX4, NTF4, KRT6A, LAMA1, PCSK2, MMP12, NTNG1, HBQ1, TRPA1, NHLH2, CCDC8, TCL1A, JSRP1, SMIM43, SLFN13, DRP2, DPYSL5, ITGB6, KRT83, CD27, ZNF860, NTS, GLB1L2, TACSTD2, BMP3, SPINT1, IL17F, ZPLD1, DPEP1, BEND4, FCRL5, EPHB6, LRRC15, S100A2, SLC6A19, CD8A, RBM11, TNFAIP6, PKP1, SLC26A9, ARSI, HS6ST2, BNC1, STAC2, OLFM4, NKX2-5, PCDHB6, MPP2, PAX3, ENTREP2, IFNG, PLCD3, CFTR, IRX2, CD207, IL20RA, SAMD11, KRT15, LRRC14B, IL2RG, TIGIT, MNX1, LIF, SHISA9, CLEC5A, GJA3, DLX5, KLC3, NALCN, KRT5, OBP2A, POU2AF1, CADPS, KLF5, CAPNS2, DCDC2, FIBCD1, KLK10, MLLT3, ALOX5, ZNF280B, DMBT1, CYS1, FLRT2, GGTLC1, GJB3, MSX2, GPR55, SOX2, MS4A1, GLI2, CRCT1, AREG, KSR2, LYPD6B, CALHM1, MAGEE2, ATP2C2, ST6GAL2, PPFIA4, TMEM125, XKR4, CXCL3, CLCA4, SLC6A15, MST1R, SFRP1, MYBPC2, PTPN13, LAMC2, BANK1, TMEM130, CYP26B1, VWC2, CALML5, ANXA3, LRRN1, MDFI, ARMC3, TMSB15B, CCL26
Column: 41598_2023_34519_MOESM6_ESM.xlsx-Sheet3-The_overlapping_genes_between_significantly_co-expressed_genes_and_significantly_differentially_expressed_genes_of_BARX2_in_LIHC
Caption: in LIHC (FDR < 0.05, P < 0.05, and |cor.| ≥ 0.3, Supplementary Table **S1**)  Supplementary Tables

Paper: PMC10170086
